Paper: PMC12824421
Source: Rummagene, which extracts columns of genes from supplementary tables. Genes are given as human symbols even where the study used another organism, and not in the table's order.

Column: fvets-12-1714827.nxml-Table_2-Name
Genes (9): ADGRG6, GAPDH, ADIRF, PDK2, GALNT15, ACSF2, ATP10B, GEM, ABCC3
